Source: Rummagene, which extracts columns of genes from supplementary tables. Genes are given as human symbols even where the study used another organism, and not in the table's order.

Genes (9): C2, C3, C4A, C5, C6, C7, CRYBG1, DENND2B, MMP11
Column: animals-15-02311.nxml-Table_2-Isolate

Paper: PMC12345517
